Paper: PMC5541746
Gene lists read by software from the paper's tables and supplementary files (Rummagene). Names were converted to human gene symbols, whatever the organism studied; row order is not kept.

Column: 12864_2017_3953_MOESM2_ESM.xlsx-Table_S3-Unnamed_18
Caption: RNA/DNA (Takara) and the gonadal tissue was dissected under a dissecting microscope (SteREO Lumar, V1**2**)  Table S1. Sequences of oligonucleotide primers for RT-PCR and qPCR analysis. Table S2. List of Unigenes that were mapped to KEGG pathways. Table S3. Differentially expressed genes downregulated at 9 dph compared to those at 6 dph. Table S4. Differentially expressed genes upregulated at 9 dph compared to those at 6 dph. Table S5. Differentially expressed genes downregulated at 12 dph compared to those at 9 dph. Table S6. Differentially expressed genes upregulated at 12 dph compared to those at 9 dph. Table S7. Differentially expressed genes downregulated at 20 dph compared to those at 12 dph. Table S8. Differentially expressed genes upregulated at 20 dph compared to those at 12 dph. Table S9. Read counts and FPKM of wnt genes (XLSX 1557 kb)
Genes (161): SGO2 CDC25B HBE1 DCTN1 IRF7 DHX30 RAB27A XPO5 PASK ORC5 LHX5 FKBP8 GNS MEP1A EDN3 BICDL1 EPOR BBS2 GATA2 CDT1 SLC37A4 AURKA KIF22 MELK ENPP7 MED26 TUBB CEP57 PIKFYVE TRIM36 A2M XRCC3 DNAJC21 PRC1 TGFA BTN1A1 OTX1 INHA SBK1 HBZ KPNA2 XK STX11 DCX MARCKS SCN2A DGAT2 RIF1 RRP9 NASP ELOVL6 HOOK2 NIN ARL4A GDPD2 RIN1 MAPK7 MYC DHRS12 CCNE1 KLHL8 PHEX GTF3A GRIK1 PTTG1 KMT5A BRD8 CA2 PRDX1 RUBCN KIF23 FPGS SLC43A2 INTS7 ITGA4 NSUN2 TOB1 PFKFB3 ASB16 CCNB1 FOS SGK1 KCNK6 CKS1B FIGLA FGD4 TDRD9 MAK BLVRB H2BC21 TIMM10B DHX35 ZFYVE1 SMAD5 ELOVL7 TPX2 INTS3 TESK2 FABP6 APOB GRB2 ELL AFF4 FRAT2 ECE1 KLF4 AQP1 LGALS8 CTH DAB2 APEH DNAJB12 ING2 EIF4EBP3 CTSZ DCAF13 RAMAC BRDT CSPP1 LARP6 ALOXE3 APOA4 FTH1 INTS8 LGALS2 VAPA FBXO22 MED16 RTEL1 IRS2 CKAP2 ORAI2 ASB6 PPP1R3A SPICE1 TPM2 TF MPHOSPH10 ZAR1 TEF PARN MAP9 PIM1 CASP3 CCL25 HMGCR PTPN11 ANXA1 STAB1 ABCB10 CREM PDE7A CNP LMNA TFAP2C AP1B1 TLR5 PLS1 GFI1 NQO1 ARMC3

Column: 12864_2017_3953_MOESM2_ESM.xlsx-Table_S4-Unnamed_18
Genes (68): SGK2 TMPRSS4 CA2 CYP1A1 MT-CO3 ACTC1 KCNE4 MT-CO1 LGALS1 CAPN1 DST ITGB4 CAPN9 CELA1 SLC35A2 PDIA2 GATA2 TPM4 MT-CO2 MYBPC1 PAX8 CTRB1 ID4 TNNI2 CEL TNNI1 NDRG1 KRT1 TRPV6 PMP22 LDLR CYP3A4 CYP4B1 CTRL CPB1 MUTYH CAV1 CPA2 DMRT2 CLIC4 MYL2 GATA3 EVPL SULT2B1 IGSF11 PPL KRT2 MYL4 PRLR ABO KCNK10 LAMB2 DNMBP CA4 CHRNA9 MYL9 TSPAN8 MYL6 SLC26A6 DES ACTA2 NECTIN4 PLN SLC52A3 CIT TPM1 CTRC LITAF

Column: 12864_2017_3953_MOESM2_ESM.xlsx-Table_S5-Unnamed_18
Genes (106): EPCAM CLTC KCNJ15 AMPH TRPV6 CAPN1 SEC61A1 TPM1 DNMBP ABO B3GALT2 DCTPP1 PPIL1 EHF CDH17 LDLR WNT11 PRLR SP7 RGS3 PPL MYL2 KRT1 DES ENPEP PLN CTNNB1 DMRT2 NUDT14 MYBPC1 MARCKS KRT2 PIN1 MUTYH HMGB2 ID4 STX11 SRSF2 PUDP PMP22 KCNK10 FHL2 TMOD1 SYNM CLIC4 TTN SLC26A6 CAPN9 CACNG3 SLC52A3 TFCP2 ARAP2 STYK1 FST DST ITPR1 ACTC1 RAB25 PDE4A OCLN CHRNA4 SYT1 NNT LGALS2 ATP1B1 HYOU1 CIT LITAF GATA2 SLC43A1 THRAP3 TPM4 RAP2A TUBB CRABP1 SPINT1 TNNI2 GCNT3 MCHR2 MYL11 ITGA7 CA4 CD200 ANXA2 TRPM4 TNNI1 MYL4 GATA3 MYL6 PTGES3 PTDSS2 KCNE4 PBX1 MT-CO1 MT-CO2 STMN1 PEPD IGF1 ANXA6 SOX9 TNNC2 TSPAN8 TMPRSS4 FOLR1 PAX8 GGH

Column: 12864_2017_3953_MOESM2_ESM.xlsx-Table_S6-Unnamed_18
Genes (183): HSD17B4 EEF2 CTSA F10 CPN2 SLC6A4 CYP2R1 AFMID LDLR GRHPR ERAP1 RDH8 MATN3 ELOVL5 A2M CTRL CREB3 ANKRD28 SLC35A2 GOT1 GADD45A CPN1 INTS4 MGAM GNMT RRP9 GBA2 ADHFE1 EIF5A CYP1A1 LGMN PIPOX PDIA2 KPNA2 FBXO31 TMPRSS6 BGN CPE CFI FTH1 NNT CLEC17A F7 GCGR TF PRODH2 COLEC11 GHR PLVAP CEL CD200 CPB1 RBP4 HMGCR ABCB1 C8B ABCC2 DAB2 SULT2B1 PPP1R3A EBP MT-CO3 FAAH2 ARMC3 CPA2 ECI1 MARCO FBXO40 FTCD FGA TSPAN3 GPX4 SNCA GAMT ACADVL NOCT PFKFB1 RDH5 C1QA CELA1 EPS8 ACP5 PIGB RAP1GAP2 KNG1 DMGDH SELENBP1 RDH16 C3 CYP4B1 SQSTM1 AGL C1R SDR16C5 HAAO CP ABCB11 F9 MMD ADRA1A BHMT PAPSS1 IDO1 FABP7 HSPG2 IRF7 GAS6 SLC7A11 MIB1 CYP8B1 PLG MMP20 CCL25 AGXT SLC43A2 C8G AQP1 AS3MT GCK BCO2 PITX2 FGB CFP CLIC5 C5 HIF1A MED16 XDH MLX C1QC C1QB ENPP2 HSPB8 FGG SLC37A4 TAT DGAT2 TMEM86B EHHADH QDPR SLC43A3 ABAT SLC16A10 DMBT1 HPGD EEF1A1 EPHX2 ABHD15 CPB2 SSR1 GPD1 ABCA1 APOB NAPEPLD NDUFC2 VCAM1 ACAA1 C6 STX7 G6PC1 DCXR F2 TSPAN1 CYP3A4 APOA4 C7 DNAJC22 GPRC5C MASP1 HPX SDC4 GYS1 PLTP CTRC CLEC4E TCN2 ELL FN1 DPYD CTRB1 CFD CRYL1 CYP7A1

Column: 12864_2017_3953_MOESM2_ESM.xlsx-Table_S8-Unnamed_18
Genes (91): VKORC1 THBS1 FTH1 COX17 PTGES3 MARCKS CDC42 TG TUBB SRSF2 PDIA2 ARF4 DPM2 VAMP3 CLIC4 TRAM1 PCSK2 BBIP1 GNG10 TAF13 INS TSPAN8 AQP12A ANXA1 SST AIF1 UBE2V1 EPCAM NMUR1 POP5 MKI67 DHX57 CXCL12 SF3B6 LITAF CPB1 INCENP RGS3 PPIG TPM4 ABO FOLR1 COX5A PLN DNMBP FKBP1A ARPC5 GGH HDGF SRSF3 SPINT1 DCTPP1 ID4 STMN1 SYCP1 CTRC MAK KRT1 CA2 CDCA8 PFDN4 CIT QKI RNF170 PUDP SCN2A FKBP11 GCG APLN HSD17B1 MDK MIF NNT NEDD8 ATP1B1 HMGB1 PIN1 DIO1 IGH HBZ PSENEN HBE1 PITX2 CTRL CENPH ARPC4 CA4 PET100 GPR174 CELA1 GNG2
